Paper: PMC13610898
Gene lists read by software from the paper's tables and supplementary files (Rummagene). Names were converted to human gene symbols, whatever the organism studied; row order is not kept.

Column: v1.xml-Table_2-Gene
Genes (13): ANKRD1, BBC3, BCL2, BIRC5, CCND1, CCNE1, CDK6, CDKN1A, CDKN1B, CSF2, EDN1, MKI67, MMP9
